Paper: PMC4674692 (part 2 of 2)
Gene lists read by software from the paper's tables and supplementary files (Rummagene). Names were converted to human gene symbols, whatever the organism studied; row order is not kept.

Column: ncomms10044-s10.xls-Networks_MCF7s-Unnamed_2
Genes (177): REEP5, TXNRD1, TMTC3, MRC2, LAMC2, GUCY1A1, PRKAA2, SALL4, AMOTL2, CADM1, IFIT2, ABHD4, LIF, APCDD1, COTL1, IGSF3, PTPN21, MMD, TGFBI, PITX1, PXDN, CAMK1D, PSMB9, ALPP, CD9, PACSIN1, MRPL36, SAMD9, CALD1, MDK, ZFP36L1, EPHB2, ZNF469, CPM, MET, PGM5, LTBP1, FZD2, TBX3, HUNK, MX1, CGN, SNCG, MFAP2, TRIM38, ZYX, ARL4D, CHD5, OAS1, FOXC1, QPCT, SLC43A2, TM4SF1, CD74, TAP1, ITGB1, CD36, SOX4, CACNG4, PADI2, TPI1, PLAU, NR4A1, LYPD1, OAS2, EGR1, NUAK1, TCOF1, KRT7, CRIM1, PELI1, ALDH1A3, CCL2, UBD, NPTXR, CEBPD, LOXL2, IER3, SYNGR3, ITGAV, ITGA3, PLLP, TIMP2, FSTL3, AASS, SDHA, LRP2, CLDN23, GRIK1, FSCN1, JAK1, TUBB3, HBEGF, ODC1, PLAAT4, DTX3L, NFIX, GABARAPL1, NT5E, WNT9A, PTPN14, H3C10, SCD5, PLEK2, XAF1, UNC13D, ADGRL2, FBLIM1, PHLDA1, ABCC4, VBP1, TFPI2, FBN1, TERF2, CXCL8, TSPO, EDIL3, ANXA8, BPGM, CPNE3, SLC31A2, SMYD2, PLBD1, PRAG1, RAB31, PLXNA1, NUAK2, FBP1, TRIP13, OASL, IDH2, DOCK11, TMEM201, EMG1, DDX60, SEMA7A, PRICKLE1, FOS, MYH9, MRAS, TNNI1, IQGAP1, UBE2QL1, EGFL7, TLE2, FXYD5, ARHGDIB, GRHL3, SPANXA2, SLC25A10, SLC66A3, HEG1, DUSP1, LAMB3, MAP4K4, DCDC2, CAPN6, APOL6, TUBA1A, UGT1A6, USP5, IFT25, GAL, PLS3, SVIL, HSPG2, FSTL1, ADAMTSL4, FBLN1, LRRK1, CSRNP1, BST2, JUN, SLC1A3, JCAD, IFIT3, NAV2

Column: ncomms10044-s10.xls-Networks_LTEDs-Networks
Genes (892): ESRRG, GNB1, SOX6, TP63, HS6ST3, PPIC, LY6E, TAF5, PSEN1, AKAP9, HSD17B12, TRIB2, LHX2, SOCS2, ENC1, ACTN2, SGCB, PAPSS2, CGA, PTPRA, ACLY, PPP3CA, SUZ12, NAT8, ACACB, SGCD, ZMPSTE24, AHR, QPCT, PRKCD, CSTA, NDUFA9, AR, LRP2, SRY, PICALM, MLXIPL, DBI, EBP, NFKBIA, TLK1, SPON2, MLF2, USF1, MBTPS1, XBP1, CYP24A1, CAMK2N1, UQCRC2, ACTN4, HOXA10, ADARB2, MAPK1, AP4E1, ACKR3, PTPN11, AHCTF1, RHOU, SYPL1, RGS7, SFRP1, TRPC4AP, CYP3A4, PEG10, HSF1, SRF, CERK, GPNMB, SLC11A2, RDH10, B3GALNT1, FOS, GBP5, OPHN1, ELOVL5, ENPP1, PTPRN, PTK2B, MVK, MPZ, MAGED1, MACC1, CFTR, JUND, DRAM1, MRFAP1, TARP, GPRC5C, ITGA6, NPC1, HM13, ZNF85, SAT1, FUT8, PRR16, ID1, FGFR3, TXNIP, NR1I3, SHBG, NDUFA1, TNK1, CD33, IRS1, GCLC, ATP5F1D, DHCR24, FOLH1, GATA6, NQO1, CYP19A1, CCDC63, CUL4B, PAPPA, PSCA, DMRTA1, ZBTB20, PTGDR, HSP90AA1, NOS2, SUSD4, NRIP1, NOSTRIN, TRAF2, SIK1, CBFA2T3, PCK2, TEAD4, PAG1, KCNQ1, SLC13A1, NR1H3, ADD2, IGFBP2, RTN3, AQP9, APBA2, CD22, FBXL2, BBC3, CPNE4, ZNF736, CCRL2, RASSF3, TCF4, LOX, SYTL4, INS, RAPGEF4, AOC3, RIN2, DAB2, PENK, GSAP, MAPK14, UXT, HOXA13, TPM4, ING2, GCNT1, PLPPR1, ARPP19, RGS9, CAB39, IHH, PTGER4, ITGA2, SDF2L1, ITGA2B, SOX11, CAV1, MYH4, LYPD6B, HTT, TRIB1, ROMO1, CDCP1, ATP5MG, FKBP14, NEFM, PCDH1, FBN1, LAMB2, P3H2, GGA1, PRLR, EPPK1, PLIN3, ST3GAL5, MTHFR, HIVEP3, IDH2, CHD4, PITRM1, PIAS1, ALOX12B, EPHX1, ACSS2, TIMP3, MBD3, ITM2B, PTGFRN, MICA, VNN1, NR3C2, MAPK9, POU5F1, FOXO4, ARL6IP5, MECP2, CSF2, ST3GAL1, APP, RALB, NCOA2, FAM13A, PAK6, SNAI1, ZNF83, NR1D1, FRS2, BANK1, LRP4, SPTSSB, DLG1, FANCC, TXNRD1, CST3, LDLRAD4, MKI67, POR, LEP, GNB2, SRPRA, CYP3A7, NUDT4, HSD3B7, BCAR1, E4F1, B3GNT3, MEF2C, CP, VAT1L, GSN, GLS, DMRT1, GH1, HMGB3, CYP2C19, ASPH, PXN, NCOA6, BMP4, CA12, GOLGB1, CIP2A, CD101, HSD17B11, IL1B, GPRC6A, ABCC5, NAP1L1, SSBP1, MSX1, UCP2, LIX1, FOXO3, SREBF1, UPK2, HOPX, ATP1A1, BIN1, CBR1, KRT81, MYC, TSPAN1, SORCS1, APOB, ADIPOR2, RTN2, NFYA, CYP51A1, LITAF, NR4A1, CORO2A, ARMH4, PCDH10, PMM1, GLP2R, SLC27A2, CCDC68, INSR, AKAP5, RIPK2, GLDN, SLC16A9, ADRM1, SERPINA1, CSRP1, FXN, CD84, MAPK10, ATM, FUT3, VPS26A, ATP7B, GDPD3, ARSJ, PDE8A, ESR1, RGS19, FLOT2, SP1, PACS1, ECE2, NEDD9, SLC16A14, MYOZ2, KCNMB4, UPK1A, RABAC1, JUNB, MAOA, FCGR2B, SOAT1, NRGN, OAS1, SEMA6D, DICER1, DMD, CDCA7L, LXN, OGG1, CREM, ACOX1, SDC2, EPHA7, PTPRE, PCYT1A, TIPE3, PAX7, PLA2G6, C1GALT1, LPIN1, RETSAT, COBLL1, ADIPOQ, TBX21, SCRN1, PDLIM2, SORL1, SPIN4, COPZ1, ESR2, DAPK2, GTF2B, SLC25A23, HSD11B1, SOX9, WDR72, RAB2A, UBN1, PAF1, PBX3, CMTM6, RRBP1, BNIP3, PTEN, PPP1R3B, KMT2D, DHCR7, GNB5, FZD4, ZNF100, POGLUT3, RAB1A, NR2F2, IDI1, PTGR1, CDK5R1, SLC13A2, VIL1, GABRA1, ELF5, CYP4V2, CDK6, TMCC3, SLC44A1, BCKDHB, KRT34, CDKL5, DUSP3, NR0B2, TSPAN5, CDC42, ASAH1, OGA, EPAS1, TCHH, COXFA4, DIP2B, THRB, KRT4, FOXA2, MAGEH1, TUBB3, RBM5, CADM1, CXCR4, MORF4L2, TGFBR2, TP73, EZH2, PSME3, NFE2L2, IFNB1, PTPA, TSPYL5, SYVN1, AIM2, PERP, PRKAG3, PECR, ADGRV1, OXCT1, FLNC, DLX1, IVD, LEO1, PEX11A, PANX1, SEMA3B, HMGA1, SGCG, PCP4, FAM107B, IGDCC3, SLC52A3, DACT1, ZNF716, HDAC4, MCF2L, SOX2, ERO1B, ARPC1A, CLCN3, HIC1, ADORA2B, IL37, DMAC2L, CYSRT1, MAP3K5, GPR83, SPSB1, OTX2, TGFB1, CIITA, ATXN1, FKBP1B, ATP9A, ATOSA, SEC24D, SLC9B2, EXPH5, FDX1, SIRT1, TNF, NR2E3, FH, PREX1, CYB5A, ENTPD7, PPARGC1B, RACK1, CASP1, PTK2, ZNF493, CNPY4, CHPF, PLIN1, PAQR5, EPB41L4B, HSPG2, FAAH, HPGD, ALDH1A1, ITGB5, CERS2, NKX3-2, PPARG, BCAP31, CXCL17, BATF, SLITRK6, NR1I2, GASK1B, PAX5, NPPB, CLTCL1, SLC27A1, NCEH1, DEGS1, ATP6AP2, PPARGC1A, SLC12A2, FOXA1, GABRB2, PIK3C2B, HIF1A, SERPINA3, FGF2, VHL, ACACA, ARLN, FXYD3, TAF9B, ERBB2, CRABP2, CTNNA2, ZNF197, ZNF772, CFL1, PDE7B, CDC42BPA, FDFT1, GPER1, PTGR2, INSIG2, RASSF5, MGA, HMGCS1, ZNF543, GNA14, NDUFB4, MAP2, FABP2, ADORA2A, RGS11, PLAAT3, TP53, EFEMP1, WNT3A, CEACAM5, OSBPL8, UCN3, PAX6, TFPI, ACSL3, CDO1, GRIN1, HMGCR, C2CD2, IFNK, GRIN2C, TMBIM6, SPDEF, RNF19A, ITPR1, VTN, SOD1, ZIC3, SEC22B, SPRY1, TAX1BP1, TMOD2, PCDHB3, FGF7, CYP27A1, STAT6, FGF21, DYRK3, UNC93B1, PSD3, RUNX1T1, SLC35C1, RAB11FIP1, ARCN1, F10, PLAAT4, FYN, PLAUR, KIAA0513, ZFP36L2, KCTD12, SGCE, KDM4B, ADTRP, BTNL2, MAF1, S100A16, IGFBP4, TMEM106C, NFATC4, MGAT4A, IRS2, UPK1B, CYP4F8, SLC9A2, L1CAM, MVD, ATP2A2, TRDN, ATP1A2, DUSP16, RASA1, VTCN1, ELOVL6, SYT1, NR3C1, FGF1, CEBPA, LILRB2, NDUFB9, GPC1, OXR1, IKZF2, FASN, ECE1, GPR68, LPCAT1, GLYATL1, WDR3, KDM5B, TMEM182, RNF128, EXOSC8, FADS1, BDNF, CTNNB1, TCF12, CLEC3A, CPEB4, GOLM1, FKBP10, INSIG1, SLC16A2, ETS1, CRTC2, SORBS1, GRIA1, NDUFA5, PPFIA4, RTN1, FOLR1, OSBPL3, SEMA3C, DAB2IP, PNMT, CEACAM6, LILRB3, WT1, MME, SQLE, ATG16L1, CD63, FDPS, GALNT2, WNT5A, SNAI2, LMCD1, ULBP2, MET, CSGALNACT1, MAN1A1, BCL2, BRD2, NUPR1, ATP5MC3, SFRP2, APBA1, SEMA3D, GPX4, ADCY5, DKK1, HNF4A, GDF15, PHLDA1, SYT16, ST3GAL3, COL2A1, ZNF652, BDH1, KDELR2, BRINP3, GLI1, WDR1, POP5, SLC25A10, BMPR1B, BACE2, ARL4A, SPPL2A, GALNT10, TUBA1B, RB1, ATP5MC1, ALDH3B1, GALNT3, SLPI, NFIB, DCTPP1, TFF2, SLC20A1, CNR1, TIGD2, ZMYND8, NSDHL, CCND1, TFAP2A, H1-3, SCAP, FBXL20, VDR, NDUFV2, NMD3, RAB1B, COPB2, SEZ6L2, KLC1, IFNG, PRODH, ANXA5, TMEM47, GATA4, MYOM2, CDC50A, VGF, ANKRD42, LEPR, SLC39A8, SST, ST13, NR1H2, TGM2, ATP6AP1, HEXIM1, FAT4, SOX5, SMPX, SH3BGRL2, SMAD4, LIPA, CBFB, GBP7, ACSL4, RAB27A, FIGN, FST, PKMYT1, PRL, ZNF280D, BCAS1, FLVCR2, EFNA1, ARHGAP20, TREM1, ATP8A1, HIBADH, SP3, DHRS3, MBOAT7, PARP1, NANOG, ATP2A3, UPK3B, FLOT1, COX6A2, ELF3, COPZ2, PEX5L, INPP5A, NAMPT, PTPRU, TSPAN13, DSTN, AGR2, IDE, KMT2A, ACSL5, NPC1L1, G6PD, RGS6, MSMO1, NTN1, LIPE, WWOX, LRP1, PTP4A3, CNTF, PRKX, SCCPDH, GNAI1, ITM2C, SLC16A1, ZNF681, EGF, NAV3, GPX3, ACTB, PPIF, RORC, MUC20, UCK1, CTSL, HLA-DOB, ARF3, RARRES2, ACSF2, GHR, RORA, RASGRF1, UCP1, RAI2, CDK9, IL13, QKI, BZW2, TLL1, IGF1R, TRIQK, ZNF701, TENT5A, ARF4, STEAP4, ARHGAP5, WFS1, CCNA2, GSTP1, SREBF2, LIMCH1, CA2, RAB18, CEBPB, THBD, MPO, UPK3A, CD200, CTSZ, TAB3, SELENBP1, ALDH3A1, DUSP4, SCD, TNFRSF25, SELPLG, UGDH, AQP8, SYCP2, STAMBP, ATP13A4, DDX25, GNLY, HOXC6, PA2G4, CAPN5, GDAP1, TCAP, CYB5R4, LIPH, SLC40A1, PPM1L, SNAP25, HS6ST2, SESTD1, SKAP2, PPARA, FOXO1, CTSH, BZW1, HNRNPA2B1, GPRIN3, FEZ1, CALHM1, GNB4, CETN2, IL2, NMNAT1, IKBKB, CLOCK, CRYAB, ACAT1, CREB1, AMIGO2, RXRA, LAMB3, FABP1, SELL, ABLIM1, CPS1, CLDN7, PARM1, NDRG2

Column: ncomms10044-s10.xls-Networks_LTEDs-Unnamed_2
Genes (376): PERP, SLPI, ACSL4, PCP4, DSTN, WNT5A, ELF5, RDH10, MBOAT7, GPX3, SLC44A1, DKK1, B3GALNT1, FIGN, GLP2R, MEF2C, PCDH1, EFEMP1, DHCR7, MAOA, RUNX1T1, RASSF5, BMP4, RASGRF1, PAPSS2, SGCE, ULBP2, MYOZ2, CEACAM6, PTPRE, ST3GAL1, ACLY, BANK1, RAPGEF4, MACC1, CCDC63, PLPPR1, SLC27A2, MAP3K5, CTSL, PACS1, HMGCR, NR2F2, NFKBIA, TLL1, FLVCR2, CPEB4, GPNMB, C2CD2, HEXIM1, ADCY5, CYSRT1, OSBPL3, CSRP1, GNB5, VTCN1, FAT4, GALNT2, CORO2A, LIX1, ALDH3B1, GOLM1, VTN, MCF2L, CYP4V2, NSDHL, FADS1, POGLUT3, EPPK1, RNF19A, ARL6IP5, LXN, KIAA0513, MICA, ZNF701, ACKR3, PCYT1A, GNAI1, ARSJ, PREX1, EXPH5, DRAM1, ARF4, UPK1A, PARM1, PITRM1, TSPAN5, P3H2, WDR1, VGF, LITAF, ATP8A1, RORC, ZNF543, PTGFRN, CTSZ, TUBA1B, SCCPDH, ZNF716, SLC16A14, PRKCD, SEC24D, CLCN3, HS6ST2, ACSF2, ZNF772, VDR, RABAC1, UPK2, NOMO1, FAM13A, WDR72, SPRY1, QKI, SPIN4, ARPP19, PEG10, MAGEH1, ACSL3, CHPF, SERPINA1, ADARB2, LIPH, RAB27A, FZD4, ALDH3A1, HSP90AA1, DMRTA1, UPK3A, NUPR1, TMEM47, S100A16, EPHA7, ZIC3, FKBP14, TENT5A, ZNF100, LIMCH1, DAB2, FCGR2B, PLAAT3, NOSTRIN, PDE8A, FKBP10, COL2A1, ATP1A1, ELOVL6, MSMO1, TAX1BP1, SLC52A3, GDPD3, RNF128, ACTN4, LYPD6B, RALB, NDRG2, AKAP9, CBR1, FUT8, ANXA5, ZNF197, ARL4A, SEZ6L2, TMOD2, ACSS2, TSPAN13, HMGCS1, SCD, MUC20, CDKL5, UCP2, OPHN1, SLC25A23, BRINP3, CPNE4, DIP2B, AKAP5, MAN1A1, TCHH, GPC1, ZNF280D, GLYATL1, PAG1, CDK6, ASPH, HIBADH, PPM1L, DBI, SAT1, GHR, ARLN, CEACAM5, NUDT4, DACT1, CD63, ARHGAP5, TIGD2, THBD, INPP5A, SQLE, SOCS2, PCDH10, LAMB2, LY6E, EBP, IKZF2, TSPAN1, ZNF493, CERS2, STEAP4, RRBP1, UGDH, ENPP1, TIPE3, PPIC, GCNT1, SLC16A9, GLDN, RAI2, SYCP2, SLC39A8, PAQR5, B3GNT3, SEC22B, MAP2, CETN2, FDPS, CYB5A, CYP51A1, F8A1, CLEC3A, SPPL2A, TMBIM6, SKAP2, CYP19A1, ATP13A4, GASK1B, SLC12A2, BCAP31, ATP2A3, SELENBP1, OXCT1, EPHX1, SEMA3C, CLTCL1, CTSH, FOLH1, PSCA, TGFBR2, CAB39, ATOSA, APP, CMTM6, CDC42BPA, ST3GAL5, HMGB3, LDLRAD4, HS6ST3, ZNF85, TFPI, GDAP1, CCDC68, LEO1, PDE7B, TMEM106C, COPZ2, VAT1L, TRIQK, UPK3B, ASAH1, ZNF681, PRODH, CAPN5, SH3BGRL2, SLITRK6, ADGRV1, PTGER4, H1-3, SLC35C1, KDELR2, RHOU, KRT4, TMEM182, TIMP3, ZMYND8, ITGA6, ACACA, ABCC5, KRT81, LRP4, GPRC5C, POR, GPRIN3, CSTA, HSD17B12, BZW2, ALOX12B, ZFP36L2, ATP6AP2, ZNF83, PSD3, CPS1, MVK, NMD3, CAMK2N1, TCF12, CDC50A, PCDHB3, CGA, TAF9B, CCNA2, MAGED1, LIPA, LPIN1, SLC9A2, NCEH1, TARP, BCAS1, SLC16A2, ADIPOR2, G6PD, AKR1C1, MGAT4A, COBLL1, SDC2, BZW1, SEMA3D, ITPR1, AHR, IDI1, H3C8, GNA14, KCNMB4, LPCAT1, SPTSSB, RASSF3, PTPRU, AGR2, FGFR3, DUSP4, MVD, AP4E1, CSGALNACT1, SYT16, INSIG1, SEMA6D, ZNF736, ATP6AP1, FASN, SYPL1, ZMPSTE24, HSD17B11, GALNT3, FXYD3, PPP3CA, UNC93B1, CXCL17, SCRN1, MRFAP1, GABRB2, HOPX, CXCR4, DUSP16, TMCC3, CERK, PRR16, TPM4, DLX1, GALNT10, SIK1, PPP1R3B, FAM107B, FLOT1, ARMH4, C1GALT1, ACTB

Column: ncomms10044-s16.xls-qRT-PCR-Unnamed_1
Caption: Supplementary Data 7List of primers used in the current study
Genes (31): HMGCS2, TM7SF2, IDI1, ACAA1, GGPS1, FDPS, CEACAM6, EBP, MVD, DHCR24, MYC, HMGCR, IDI2, ESR1, CYP7B1, CCND1, MVK, LSS, FDFT1, PMVK, SC5D, DHCR7, MSMO1, CYP51A1, CYP27A1, KRT81, HMGCS1, LBR, NSDHL, SQLE, SREBF2
